Paper: PMC6970188
Gene lists read by software from the paper's tables and supplementary files (Rummagene). Names were converted to human gene symbols, whatever the organism studied; row order is not kept.

Column: Table_1.xlsx-trancriptome_core_genes-SUPPLEMENTARY_TABLE_S1_ChIP_binding_sites_and_meiotic_transcriptome_changes_identified_in_this_study
Caption: normal transcriptome dynamics with no difference in gene expression during meiosis (Figure 3C and **Supplementary Table S1**)  Click here for additional data file
Genes (22): ABCC8, ACVRL1, ADARB1, ATRX, DMC1, DNA2, ENG, EXO1, KCNJ11, MEI4, METTL3, MRE11, PSMC3IP, RAD50, RAD51, RAD52, REC114, REC8, SFR1, SLC39A1, SPO11, SPP1
